Paper: PMC10058090 (part 2 of 2)
Source: Rummagene, which extracts columns of genes from supplementary tables. Genes are given as human symbols even where the study used another organism, and not in the table's order.

Column: pbio.3001778.s011.xlsx-S1FigE-gene_name
Genes (2095): AASDHPPT, ABCA1, ABCA13, ABCA5, ABCA7, ABCB8, ABCC3, ABCD1, ABCE1, ABCG1, ABHD12, ABI2, ABL1, ABLIM1, ABLIM2, ABLIM3, ABR, ABRAXAS1, ABTB1, ACADVL, ACAT1, ACER3, ACO1, ACOX3, ACSL1, ACSL3, ACSL5, ACSS1, ACTBL2, ACTN1, ACTR3, ACVR1, ADA, ADAM10, ADAM17, ADAM22, ADAM9, ADAMTS12, ADAMTS15, ADAMTS17, ADAMTS8, ADAMTSL1, ADAMTSL4, ADCK1, ADD1, ADGRA3, ADGRF4, ADGRF5, ADGRG1, ADH5, ADIRF, ADM, ADORA2B, ADPRHL1, AFAP1, AFAP1L1, AFDN, AFF1, AFG2A, AGAP3, AGK, AGPAT3, AGPS, AHNAK, AHNAK2, AJUBA, AK5, AKAP17A, AKR1B1, AKR1C3, ALCAM, ALDH1B1, ALDH3B1, ALDH5A1, ALDH6A1, ALKBH5, ALPK2, ALPP, ALS2, AMH, AMMECR1L, AMOTL1, AMPH, ANAPC1, ANAPC4, ANKFY1, ANKH, ANKRD1, ANKRD11, ANKRD13B, ANKRD17, ANKRD30B, ANKRD50, ANKZF1, ANOS1, ANTXR2, ANXA2, ANXA8, ANXA8L1, AP1AR, AP1G2, AP1S2, AP2A1, AP2B1, APBB2, APBB3, APC, APCDD1L, APLP2, APOBEC3F, APOL2, AREG, ARF6, ARFIP1, ARHGAP18, ARHGAP20, ARHGAP22, ARHGAP26, ARHGAP27, ARHGAP28, ARHGAP29, ARHGAP31, ARHGAP32, ARHGAP45, ARHGEF1, ARHGEF10L, ARHGEF12, ARHGEF18, ARHGEF26, ARHGEF28, ARHGEF4, ARID3A, ARID4A, ARID5B, ARK2N, ARL15, ARL5A, ARL5B, ARL6IP6, ARL8B, ARLN, ARMCX2, ARRB2, ARRDC2, ARSI, ASAP1, ASAP2, ASH1L, ASIC3, ASPM, ASPNAT, ASPSCR1, ASRGL1, ASS1, ATF2, ATF5, ATL3, ATM, ATOSA, ATOX1, ATP10A, ATP10D, ATP11A, ATP13A2, ATP1A3, ATP1B1, ATP2B4, ATP5F1A, ATP5F1C, ATP5F1E, ATP5IF1, ATP5MC3, ATP5ME, ATP5MF, ATP5MG, ATP5MJ, ATP5MK, ATP5PF, ATP6V0A1, ATP6V0B, ATP9A, ATP9B, ATPSCKMT, ATRX, AURKB, AVL9, AVPI1, B3GALT5, B3GNT5, B4GALNT3, B9D1, BACH1, BAIAP2, BANF1, BANK1, BAZ1B, BAZ2B, BBOF1, BBS7, BCCIP, BCL2L11, BDH2, BEX3, BHLHE40, BIN1, BIRC2, BLTP1, BMAL2, BMF, BMP1, BMP4, BMP8B, BMPR2, BNIP3L, BOD1L1, BOP1, BORCS6, BRAF, BRCA2, BRIX1, BRMS1, BRSK2, BST2, BTBD7, BTC, BTF3, BTG3, BUB1, BZW1, C11orf68, C12orf75, C18orf54, C1QBP, C1orf115, C1orf198, C1orf21, C2CD3, C2orf69, C4orf46, C5orf34, C6orf141, C6orf52, C9orf72, CA8, CABLES1, CACNA2D1, CALB2, CALD1, CALM3, CAMK1D, CAMSAP2, CAMSAP3, CAMTA2, CAND2, CAPN1, CAPN2, CAPRIN2, CARS1, CASK, CASP1, CASP2, CASP3, CASP6, CASP7, CASP8, CAST, CBL, CBR1, CCAR1, CCDC12, CCDC126, CCDC148, CCDC15, CCDC3, CCDC57, CCDC68, CCDC80, CCDC82, CCDC85B, CCNA1, CCNA2, CCNB3, CCNG1, CCNT2, CCNYL1, CCRL2, CD22, CD24, CD302, CD55, CD58, CD74, CD99, CD99L2, CDA, CDC42EP3, CDCA7, CDCA7L, CDH1, CDH2, CDH3, CDK15, CDK16, CDK20, CDK5RAP1, CDKN2AIP, CDON, CDV3, CEBPB, CELSR3, CEMIP2, CENPE, CENPF, CENPQ, CENPU, CEP350, CEP70, CERT1, CES2, CFAP97, CFL1, CFL2, CFLAR, CHCHD3, CHD2, CHD3, CHD9, CHEK1, CHML, CHMP2B, CHN1, CHST10, CHST11, CHST2, CHTF18, CHURC1, CIBAR1, CIITA, CISD2, CKAP2L, CKAP5, CKS2, CLASP1, CLCN3, CLCN5, CLCN6, CLCN7, CLDN2, CLDN7, CLIC3, CLIC6, CLIP2, CLK1, CLOCK, CLTB, CLTRN, CLU, CMKLR2, CNIH3, CNKSR3, CNOT11, CNOT4, CNOT6L, CNPPD1, CNTROB, COA4, COBL, COL17A1, COL1A2, COL4A1, COL4A2, COL4A5, COL4A6, COL5A1, COL6A1, COL6A3, COL8A1, COLGALT1, COMMD8, COMT, COPS3, COPS4, COQ2, CORO2A, CORO2B, COX18, COX5B, COX6C, COX7A2, COX7B, COX7C, COX8A, CPA4, CPED1, CPLANE1, CPM, CPNE7, CPOX, CPS1, CPT2, CPVL, CRACD, CREB3L1, CREB3L2, CREBBP, CREG1, CRIM1, CRIP2, CRIPT, CRISPLD2, CRK, CRTC2, CSF2RA, CSGALNACT1, CSGALNACT2, CSRNP1, CST6, CSTB, CTBP1, CTDNEP1, CTNS, CTSC, CTSS, CTSZ, CUL5, CWC15, CWC22, CWC27, CX3CL1, CXADR, CXXC1, CYB5R2, CYBRD1, CYFIP2, CYP1A1, CYP20A1, CYP24A1, CYP2S1, CYP2U1, CYREN, CYRIA, CYRIB, CYS1, CYSTM1, CYTH3, DAAM1, DAAM2, DAB2IP, DAGLA, DAPK1, DAPK3, DARS1, DARS2, DBI, DBT, DCAF16, DCAF17, DCAF6, DCPS, DCTD, DCUN1D5, DDIT4, DDX10, DDX18, DDX60L, DENND3, DFFA, DGAT2, DGKI, DHCR24, DHTKD1, DHX15, DISC1, DISP2, DLG5, DLK2, DMD, DMPK, DNAAF9, DNAJB14, DNAJC10, DNAJC13, DNAJC21, DNAJC6, DNAJC9, DNM1, DNMBP, DNMT3B, DOCK10, DOCK4, DOCK7, DOP1B, DPH1, DPP4, DPP9, DPY19L3, DRAM1, DRAP1, DRG2, DSC2, DSP, DST, DUSP1, DUSP4, DUSP8, DVL2, DXO, DYM, DYNC1I1, DYNC1I2, DYNC2H1, DYNLL1, DYNLL2, DYNLT2B, DYSF, DZIP1, E2F5, EBAG9, ECHDC2, ECI1, ECI2, EDIL3, EDNRA, EEF2, EFCAB14, EFNA5, EFNB2, EGFR, EGLN3, EHD1, EHD4, EHF, EI24, EIF1AD, EIF1AX, EIF2AK4, EIF3D, EIF3E, EIF4E, EIF5A, EIF5AL1, EIF5B, ELF3, ELK3, ELK4, ELOB, ELOVL6, ELOVL7, EMC2, EML3, EMP1, EMP3, EMX1, ENDOD1, ENO2, ENOPH1, ENOX1, ENPP1, ENPP4, ENTREP3, ENY2, EPAS1, EPB41L4B, EPC2, EPG5, EPHA4, EPHB3, EPHB4, EPHX1, EPN2, EPOP, EPS8L2, ERBB3, ERBIN, ERC1, ERCC3, ERFE, ERGIC1, ERH, ERO1A, ERRFI1, ESAM, ESPN, ETFB, ETV1, EVC, EVI2A, EVI5, EVL, EVPL, EXOC2, EXOC4, EXOC6B, EXOSC9, F11R, F13A1, F2R, F2RL1, F2RL2, F3, FAAP100, FADD, FADS1, FADS3, FAH, FAM107B, FAM114A1, FAM117A, FAM133A, FAM168B, FAM171A1, FAM193A, FAM193B, FAM20C, FAM3C, FAM76B, FAM89A, FASN, FAT1, FAT3, FAT4, FAU, FAXC, FBP1, FBXL5, FBXL6, FBXL7, FBXO17, FBXO27, FBXO46, FBXO8, FCGRT, FCHSD1, FDX1, FDXR, FECH, FGF5, FGFRL1, FHDC1, FHIP1A, FHIP2A, FHL2, FHOD3, FIG4, FILIP1L, FIP1L1, FKBP1A, FKBP4, FKBP7, FLCN, FLG, FLII, FLNC, FLRT2, FLT1, FLVCR2, FLYWCH1, FMN1, FN3K, FNBP1, FOSL1, FOSL2, FOXA2, FOXF2, FOXO1, FOXQ1, FRAS1, FRMD3, FRMPD4, FRY, FRYL, FSCN1, FST, FSTL3, FTCDNL1, FTH1, FTL, FUNDC1, FUT8, FXR2, FYRD1, FZD1, FZD7, G0S2, G2E3, G3BP2, GABBR2, GALNT1, GALNT10, GALNT14, GALNT6, GAPDH, GAR1, GAS6, GASK1B, GATA6, GATB, GBA1, GCA, GCNT1, GCNT2, GCNT4, GDAP1, GDF15, GDPD5, GEMIN4, GFOD1, GFRA1, GGT5, GGT7, GID4, GIGYF1, GJA1, GJA3, GLCCI1, GLI2, GLO1, GLRB, GLRX5, GLS, GMPR, GNAI1, GNAS, GNG5, GOLGA7B, GOLGA8B, GOLPH3, GORASP2, GPAA1, GPAT3, GPATCH4, GPC6, GPD2, GPER1, GPKOW, GPR107, GPR137B, GPR153, GPR158, GPR161, GPR176, GPR180, GPR39, GPR68, GPRC5A, GPRC5B, GPX1, GPX3, GPX8, GREB1, GRIK2, GRINA, GRIP1, GRPEL1, GRSF1, GSDMD, GSN, GSTA4, GSTCD, GSTP1, GTF3C3, GTPBP6, GUF1, GULP1, GYS1, H1-10, H1-2, H2AX, H2AZ1, H2AZ2, H3-3B, H4C3, HADH, HAS2, HASPIN, HAT1, HAUS1, HAUS2, HAUS3, HCAR1, HCFC1R1, HCN3, HCN4, HDAC6, HEG1, HERC1, HES2, HES4, HEXB, HFE, HGS, HHAT, HIBCH, HID1, HINT1, HINT3, HIP1, HIPK2, HIRIP3, HIVEP3, HLA-A, HLA-B, HLA-C, HLA-E, HLF, HMBS, HMGA1, HMGB2, HMGB3, HMGN1, HMGN2, HMGN3, HNMT, HNRNPA3, HNRNPD, HNRNPF, HNRNPH3, HPF1, HPSE, HS1BP3, HS3ST1, HSD17B11, HSF4, HSPA13, HSPA4L, HSPA9, HSPB1, HSPD1, HSPE1, HTR1D, HTT, HYCC2, HYLS1, ICA1, ICA1L, ID1, ID3, IDI1, IER3IP1, IFFO2, IFT27, IFT46, IFT57, IFTAP, IGF1R, IGFBP3, IGFBP4, IGFBP7, IGFBPL1, IL11, IL13RA1, IL18, IL1RAP, IL1RN, IL31RA, IL6, IL6R, ILDR2, IMP4, IMPA2, ING3, INHBB, INO80C, INPP1, INPP4A, INPP4B, INPP5K, INSIG1, INSYN2B, INTU, IPO13, IQGAP3, IQSEC1, IRF5, IRS1, ITGA5, ITGA6, ITGAV, ITGB2, ITGB3, ITM2C, ITPK1, ITPKB, ITPR3, ITSN1, IWS1, JADE1, JARID2, JCAD, JKAMP, JPH1, JPT1, JUND, KANSL3, KAT2B, KAT5, KBTBD11, KCNAB2, KCNJ15, KCNN4, KCNQ4, KCNS3, KCTD11, KDELR3, KDM2A, KEAP1, KIAA0232, KIAA0586, KIAA1549, KIAA1671, KIF3C, KIF7, KIFC1, KIRREL1, KIRREL3, KISS1, KITLG, KLC4, KLF13, KLF3, KLF9, KLHDC8B, KLHL23, KLHL24, KLHL4, KLHL5, KMT2A, KMT2C, KMT2D, KMT5C, KRABD3, KRR1, KRT17, KRT81, KSR1, L1CAM, LAMA5, LAMB1, LAMB2, LAMB3, LAMTOR3, LAP3, LAPTM5, LARP7, LASP1, LCORL, LDLR, LEMD2, LENG8, LEPROT, LETM1, LETMD1, LGALS1, LGALS12, LGALS8, LGALS9, LGMN, LGR5, LIF, LIMD1, LIMK1, LIMS1, LIN54, LIPA, LLGL2, LMBRD1, LMBRD2, LMCD1, LMO4, LMO7, LNPK, LONRF2, LOX, LOXL2, LPAR1, LPAR5, LPCAT1, LPL, LRATD2, LRBA, LRFN4, LRP12, LRPAP1, LRRC20, LRRC45, LRRC61, LRRC8A, LRRC8C, LRRCC1, LRSAM1, LSM3, LSM5, LSM6, LSM7, LUC7L2, LYAR, LYSMD1, MACF1, MACIR, MAD2L1, MAFF, MAFK, MAGEC1, MAGI1, MAML2, MAN1B1, MAN2A1, MANEA, MANSC1, MAOA, MAP2, MAP3K2, MAP4K4, MAP4K5, MAP7D3, MAP9, MAPK12, MAPK7, MAPKAPK3, MARCHF7, MARK1, MATN3, MAX, MBD1, MBD2, MBOAT2, MBP, MCAM, MCC, MCCC1, MCM6, MCRIP1, MCUB, MDFIC, ME2, MECOM, MED11, MED14, MED28, MEF2C, MEGF6, MERTK, METAP1, METRN, METTL14, METTL5, METTL8, MEX3C, MFGE8, MFSD2A, MFSD6, MGAT4A, MGAT5, MGST1, MIA2, MIB1, MICA, MICAL1, MID1IP1, MID2, MIDEAS, MIF, MINK1, MIPOL1, MIS12, MISP, MITF, MKI67, MKNK1, MKRN1, MKRN3, MMP14, MMP15, MMP24, MNT, MOB1B, MOB3B, MOB4, MOCOS, MOCS1, MORC4, MPDZ, MPHOSPH8, MPP1, MPP2, MPP4, MPP7, MPST, MPV17L2, MRFAP1, MRFAP1L1, MROH6, MRPL1, MRPL11, MRPL13, MRPL20, MRPL21, MRPL51, MRPL52, MRPS18C, MRPS22, MRPS33, MRPS6, MRPS9, MSANTD2, MSANTD3, MSN, MT-ATP8, MT-ND3, MT-ND6, MT1E, MT2A, MTCL1, MTHFD2L, MTHFR, MTLN, MTMR12, MTPN, MTR, MTSS2, MTX2, MUS81, MUSK, MVB12A, MXRA8, MYBBP1A, MYCBP2, MYEOV, MYH14, MYH15, MYLIP, MYLK, MYO10, MYO15B, MYO1C, MYO1E, MYO1F, MYO1G, MYO5C, MYO6, MYOF, MZT2B, NAA11, NAA15, NAAA, NAB1, NABP1, NACC2, NADK2, NAF1, NALCN, NAMPT, NARS1, NAT14, NATD1, NAV1, NAV3, NBEAL1, NBPF15, NBPF3, NBPF8, NBPF9, NCAPH, NCBP3, NCEH1, NCF2, NCK2, NCKAP1, NCOA4, NCOR2, NDEL1, NDFIP2, NDRG1, NDUFA1, NDUFB1, NDUFB2, NDUFB3, NDUFB4, NDUFB7, NDUFC1, NDUFS5, NDUFS6, NDUFV1, NECTIN1, NECTIN3, NEDD4L, NEDD9, NEGR1, NEIL3, NEK1, NEK11, NELFA, NEMP2, NES, NEU1, NEURL4, NEXN, NFE2L2, NFIL3, NFIX, NFKB1, NFKBIA, NFYA, NGFR, NHERF1, NHS, NIBAN1, NIF3L1, NIFK, NINJ2, NIPAL1, NIPBL, NKAPD1, NKX3-1, NLGN2, NMD3, NME2, NME4, NNT, NOAZFP, NOP10, NOP14, NOTCH2, NPAS2, NPAT, NPC1, NPM3, NPTXR, NQO1, NR2C1, NR2F1, NR2F2, NR2F6, NRIP1, NRP2, NRXN3, NSD2, NTN4, NUAK2, NUDT9, NUP155, NUP205, NUP210, NUP35, NUP54, NUP88, NXN, NYAP2, OBSL1, OCIAD1, OCIAD2, OLA1, OLR1, OPN3, ORC2, ORC4, OSBPL1A, OSBPL3, OSBPL6, OSTC, OSTM1, OTUB2, OTUD4, OVCH2, OXR1, P2RX4, P2RX5, P2RY2, P3H2, P3H3, P4HA2, PABPC1L, PACRGL, PAFAH1B2, PAICS, PAIP2B, PALLD, PAN2, PAPSS1, PARD3B, PARD6B, PATJ, PAWR, PAX8, PBDC1, PCBP1, PCBP2, PCDH7, PCDHB11, PCDHB13, PCDHB14, PCDHB16, PCDHB9, PCDHGB2, PCOLCE2, PCSK6, PDCD4, PDCL3, PDE1C, PDE4B, PDE5A, PDE9A, PDGFC, PDGFRB, PDLIM1, PEA15, PEDS1, PELI2, PEMT, PER3, PET100, PFDN2, PFDN4, PFKP, PGF, PGLS, PHETA2, PHF10, PHKA2, PHLDA1, PIAS2, PIAS3, PIDD1, PIEZO1, PIEZO2, PIGW, PIK3C3, PIK3CD, PIMREG, PIP4P2, PITPNA, PKD2, PKMYT1, PKP2, PKP3, PLA2G12A, PLA2G4D, PLBD2, PLCB4, PLCD3, PLCXD1, PLD2, PLEKHA1, PLEKHA3, PLEKHG4, PLEKHG4B, PLEKHH1, PLEKHH2, PLIN2, PLK4, PLOD2, PLOD3, PLPP2, PLPP3, PLPP4, PLRG1, PLXDC2, PLXNA3, PLXNA4, PLXNB3, PMP22, PNP, PNPLA2, POC1B, PODXL, PODXL2, POGLUT3, POLD2, POLI, POLR1A, POLR1B, POLR2B, POLR2D, POLR2F, POLR2L, POLRMT, PON3, PPA2, PPAT, PPDPF, PPFIA4, PPIG, PPIL3, PPM1E, PPM1H, PPME1, PPP1CA, PPP1R13L, PPP1R14B, PPP1R15A, PPP2R1B, PPP2R5C, PPP3CA, PPP4R4, PPP6R3, PPTC7, PRDM8, PRDX1, PRELID1, PREP, PRICKLE2, PRKAA1, PRKAG2, PRKAR2B, PRKCA, PRKCE, PRKCZ, PRKDC, PRKG1, PRKRA, PRLR, PRMT6, PRNP, PRPF19, PRPF40A, PRPF6, PRPSAP2, PRRC2C, PRRG4, PRSS16, PRSS23, PRTG, PRUNE1, PRXL2A, PSD4, PSMA3, PSMA6, PSMC4, PSMD14, PSPC1, PSTPIP2, PTBP3, PTEN, PTGER4, PTGES, PTGFRN, PTGR1, PTK2B, PTK7, PTMS, PTPN1, PTPN14, PTPN4, PTPRC, PTPRJ, PTPRK, PTPRQ, PTPRS, PTTG1, PTTG1IP, PTX3, PUDP, PVR, PXDN, PXK, PXN, PYGB, PYGL, PYGO1, QARS1, QDPR, QKI, QSER1, QSOX1, R3HDM1, RAB1B, RAB28, RAB30, RAB37, RAB3GAP1, RAB6B, RAB8B, RABAC1, RABEP1, RABGGTA, RAC3, RAD1, RAD51C, RADIL, RADX, RAI1, RAI14, RALB, RAMP1, RANBP17, RANBP2, RAP1GAP2, RAP2B, RAPGEF2, RAPH1, RARRES2, RASA1, RASEF, RASGRP3, RASSF7, RAVER2, RBBP8, RBIS, RBKS, RBM18, RBM20, RBM24, RBM47, RBMS2, RBPJ, RBPMS, RCN1, RCN2, RCSD1, RDX, RECQL4, REEP3, RELL2, RELN, REPIN1, REST, REV1, REXO2, RFC1, RFNG, RFTN1, RGL2, RGS12, RGS17, RGS4, RHBDD2, RHBDF1, RHBDF2, RHEB, RHOB, RHOBTB1, RHOBTB3, RHOC, RHOD, RHOT2, RIF1, RIMS1, RIMS2, RIN1, RNASEH2C, RND3, RNF122, RNF128, RNF138, RNF144A, RNF144B, RNF180, RNF2, RNF213, RNF214, RNF26, RNF4, ROCK1, ROMO1, ROR1, RPA1, RPH3AL, RPL10A, RPL11, RPL12, RPL17, RPL24, RPL29, RPL30, RPL31, RPL32, RPL34, RPL35, RPL35A, RPL36, RPL36AL, RPL37, RPL37A, RPL38, RPL41, RPLP1, RPS15, RPS16, RPS20, RPS21, RPS23, RPS24, RPS25, RPS29, RPS6KA2, RPS6KA3, RPS6KA4, RPS6KL1, RPUSD4, RRAD, RTKN, RTL3, RTN2, RTN3, RUFY1, RUNDC1, S100A2, S100A4, S100A6, SACK1G, SACK1H, SACS, SAMD9L, SAP130, SAT2, SATB1, SATB2, SBK3, SBNO1, SBNO2, SCARA3, SCARB1, SCARF2, SCD, SCLT1, SCN5A, SCNN1A, SCP2, SDAD1, SDC2, SDF2L1, SDR16C5, SEC14L6, SEC24B, SEC24D, SEC31A, SEC61B, SELENOH, SELPLG, SEM1, SEMA3A, SEMA3D, SEMA4D, SENP3, SEPTIN10, SEPTIN11, SEPTIN2, SEPTIN7, SERINC2, SERPINA1, SERPINB1, SERPINE1, SERPINE2, SERPINH1, SERTAD2, SETD7, SF1, SF3A2, SF3B1, SF3B2, SFN, SGMS2, SGO2, SGPL1, SGSM2, SH2B3, SH3BGRL3, SH3BP4, SH3D19, SH3KBP1, SH3PXD2B, SH3RF1, SH3TC2, SHC3, SHISA2, SHMT1, SHROOM2, SHROOM3, SHTN1, SIK2, SIK3, SIPA1, SIPA1L2, SIPA1L3, SIRAL1, SIX5, SKA1, SKP2, SLAIN2, SLAMF7, SLBP, SLC10A7, SLC12A9, SLC16A13, SLC1A1, SLC1A5, SLC1A7, SLC20A1, SLC22A23, SLC25A11, SLC25A12, SLC25A23, SLC25A29, SLC25A30, SLC25A35, SLC25A4, SLC25A6, SLC29A3, SLC2A1, SLC2A13, SLC2A4RG, SLC2A6, SLC30A1, SLC30A9, SLC35B4, SLC35F2, SLC35F5, SLC36A4, SLC37A1, SLC37A2, SLC38A7, SLC39A8, SLC41A2, SLC43A1, SLC43A2, SLC46A3, SLC4A11, SLC4A1AP, SLC4A2, SLC4A4, SLC4A7, SLC4A8, SLC52A2, SLC5A3, SLC71A1, SLC7A11, SLC7A4, SLC7A5, SLC9A6, SLC9A7, SLCO2A1, SLFN13, SLIRP, SLK, SMAD2, SMAD4, SMAD7, SMAGP, SMARCA1, SMARCA5, SMARCAD1, SMG1, SMPD3, SMPD4, SMURF2, SMYD2, SMYD4, SNAPC1, SNRNP200, SNRPD1, SNRPD2, SNRPE, SNRPF, SNTB1, SNX10, SNX33, SOCS1, SOCS2, SOD1, SORBS2, SORL1, SOX13, SOX4, SOX9, SP110, SP3, SPC25, SPDEF, SPDL1, SPEN, SPG21, SPHK1, SPINDOC, SPINT1, SPRY2, SPRY4, SPTBN1, SQSTM1, SREBF1, SREBF2, SRGN, SRI, SRP72, SRP9, SRPRA, SRPX, SRSF6, SRSF8, SSB, SSBP1, ST3GAL4, ST3GAL5, ST6GAL1, ST8SIA4, ST8SIA5, STARD7, STAT1, STAT3, STC1, STEAP1, STEAP2, STEAP3, STIM2, STK10, STK11IP, STK17B, STK24, STK32C, STK40, STMN3, STMP1, STON1, STON2, STRADB, STS, STT3A, SUB1, SUCO, SULT1C2, SUMO1, SUSD2, SVIP, SYAP1, SYNE1, SYNE2, SYNGR1, SYNGR2, SYNPO, SYTL2, TACC1, TACC2, TACC3, TADA2B, TAF15, TAF2, TANC1, TANGO2, TANK, TAOK3, TAPT1, TARS1, TBC1D1, TBC1D10B, TBC1D14, TBC1D2B, TBC1D8, TBC1D8B, TBC1D9, TBCA, TBL3, TBXAS1, TCN1, TECPR1, TENM3, TENT5A, TENT5C, TEPSIN, TET2, TGFBI, TGFBRAP1, TGM2, THBD, THEM6, THRA, THRB, THSD7B, TIAM1, TIFA, TIMM13, TIMM8B, TIMM9, TIPARP, TLCD3A, TLE4, TLE5, TLK1, TLN2, TLNRD1, TLR1, TLR2, TLR4, TLR6, TM4SF1, TMA16, TMA7, TMC6, TMCC3, TMCO6, TMEM106B, TMEM123, TMEM127, TMEM129, TMEM131, TMEM135, TMEM154, TMEM156, TMEM165, TMEM184C, TMEM185B, TMEM192, TMEM237, TMEM25, TMEM255B, TMEM258, TMEM259, TMEM40, TMEM65, TMEM71, TMOD2, TMSB4X, TMT1A, TMX4, TNC, TNFRSF10D, TNFRSF11A, TNFRSF1B, TNFRSF21, TNFSF18, TNIK, TNK2, TNRC6B, TNS1, TNXB, TOM1L2, TOMM22, TOMM5, TOMM7, TONSL, TOP3A, TOX2, TP53, TPBG, TPD52, TPGS2, TPK1, TPRN, TRAPPC2, TRAPPC6B, TRAPPC8, TRIB1, TRIM24, TRIM5, TRIM56, TRIM6, TRIM9, TRIML2, TRIO, TRMT112, TRMT1L, TRRAP, TSC22D1, TSN, TSPAN15, TSPAN33, TSPAN8, TSPAN9, TSR1, TST, TTC21B, TTC39C, TTC9, TTL, TTYH2, TTYH3, TUBGCP6, TULP3, TVP23B, TXLNG, TXN, TXNIP, TXNL1, TXNRD1, UBA6, UBASH3B, UBE2D3, UBE2K, UBE3D, UBE4A, UBL3, UBN2, UBR5, UCHL3, UEVLD, UGCG, UGDH, UGGT1, ULBP2, UNC50, UNC93B1, UPF3B, UPK1B, UPP1, UQCC5, UQCR10, UQCRB, UQCRQ, URB1, USB1, USO1, USP22, USP24, USP25, USP28, USP38, USP46, USP53, USP7, USP9X, UST, UTP20, UTP3, UTP6, UXS1, VAMP2, VAMP4, VARS1, VEGFA, VEGFB, VGLL2, VGLL3, VIM, VLDLR, VPS13D, VPS26B, VSIG1, WASF2, WBP2, WDFY3, WDR1, WDR12, WDR33, WDR35, WDR7, WDR72, WDR75, WDR81, WDR90, WFS1, WNK2, WNT3, WRAP53, WT1, WWC3, WWP1, WWP2, XBP1, YAP1, YBX3, YIPF4, YLPM1, YOD1, YPEL5, ZBED11, ZBED3, ZBTB35, ZBTB38, ZBTB47, ZC3H12C, ZC3H13, ZC3H15, ZC3H7B, ZC3H8, ZC3HAV1L, ZC4H2, ZEB1, ZFR, ZFX, ZFYVE28, ZG16B, ZGRF1, ZMAT2, ZMYND8, ZNF106, ZNF114, ZNF175, ZNF224, ZNF24, ZNF251, ZNF28, ZNF300, ZNF318, ZNF334, ZNF395, ZNF431, ZNF468, ZNF579, ZNF699, ZNF703, ZNF704, ZNF721, ZNF827, ZNF841, ZNRF1, ZSCAN18, ZW10

Column: pbio.3001778.s011.xlsx-S4FigD-Ribosomal_protein_genes
Genes (24): FAU, MRPL13, RPL10A, RPL11, RPL17, RPL24, RPL31, RPL32, RPL34, RPL35A, RPL36, RPL37, RPL37A, RPL38, RPL41, RPLP1, RPS15, RPS16, RPS20, RPS21, RPS23, RPS24, RPS25, RPS29
